Paper: PMC10850134
Gene lists read by software from the paper's tables and supplementary files (Rummagene). Names were converted to human gene symbols, whatever the organism studied; row order is not kept.

Column: 41418_2024_1256_MOESM2_ESM.xlsx-C1_C2_C3_vs_KD1_KD2_KD3_DEG_fin-gene
Genes (100): ARL6IP1, CXCL1, ST6GALNAC3, MATR3, ID2, DPEP1, AXIN2, CCND1, SMTNL2, EHF, TACSTD2, POLN, TRIM74, SRCAP, GP1BB, APLF, CXCL3, GPR157, C6orf141, ZC3H6, TGM2, BIRC3, NPIPA3, FAM220A, HNF4G, DUSP5, TNFAIP3, DBI, ELF3, DPYD, RPL17-C18orf32, INSR, PTGES3L-AARSD1, ZCCHC12, SUSD2, CXCL2, ACSM3, TUBE1, CACNA1D, ZBTB22, SLC16A6, ABLIM1, HDAC9, SPATA31H1, ZNF804A, USP12, EPB41, HMCN1, SDC4, STIMATE-MUSTN1, UBALD2, NFKBIA, GCOM1, CFAP57, BCL3, EGR3, APOLD1, OR2A4, CXCL8, LURAP1L, MAST4, POLR2J3, CXCR4, KLK10, CCL20, TNFRSF9, TESK2, MINDY1, SPX, IGSF1, CEP19, PRR5-ARHGAP8, DHRS3, PTGS2, UTP14C, GPD1, PIM1, LRRIQ1, ZC3H12A, CHAC1, LVRN, TMEM269, KRT80, SSBP2, PDK4, C3, RSAD1, DDIT4, PLAU, CD160, KLK6, EGF, KCNN3, ARL14EPL, CASTOR1, SNAI2, JUND, TUBA8, DRD1, NFKBIZ
